Paper: PMC9529466
Gene lists read by software from the paper's tables and supplementary files (Rummagene). Names were converted to human gene symbols, whatever the organism studied; row order is not kept.

Column: DM2022-1509994.nxml--Mapped_gene
Caption: TTR, play a nodal role in the generated networks and form the largest modules (**Table 4**)  The list of hub genes with the degree values (degree ≥ 50)9759TCF4PPP2R2BTTRTTNTRIM33TSC21080HDAC4MECP2NOD2
Genes (40): AMPD1 ANK3 BTN2A1 BTN3A2 CACNA1C CACNA1I CACNB2 CADPS CHRNA3 CLCN3 CNTN4 COA8 DCC DGKI ETF1 FHIT GALNT10 GRAMD1B GRIA1 GRIN2A HDAC4 LOC105373146 MRM2 NEGR1 NRGN NTRK3 PCLO PPP2R2B RGS6 SGSM2 SLC12A5 SNORC SORCS3 SRR TCF4 TRIM33 TSNARE1 ZMIZ1 ZNF318 ZNF804A

Column: DM2022-1509994.nxml--ID
Genes (9): HDAC4 MECP2 NOD2 PPP2R2B TCF4 TRIM33 TSC2 TTN TTR
